Paper: PMC4731748
Gene lists read by software from the paper's tables and supplementary files (Rummagene). Names were converted to human gene symbols, whatever the organism studied; row order is not kept.

Column: srep20238.nxml--Acession_No
Caption: that expression patterns of these genes were in excellent agreement with the RNA-seq findings (**Table 2**)  Validation of RNA-seq results by using quantitative RT-PCRTCONS_01729386QPCRTCONS_01325501FGF7NMBFGF9VEGFCVEGFAMuc1ESR1RBP4
Genes (7): VEGFC, FGF7, RBP4, VEGFA, FGF9, NMB, ESR1
